Paper: PMC10650553
Gene lists read by software from the paper's tables and supplementary files (Rummagene). Names were converted to human gene symbols, whatever the organism studied; row order is not kept.

Column: cancers-15-05177.nxml--Target
Caption: tumor-type-dependent and context-dependent. The main evidence for some inhibitors in cancer is summarized in **Table 2**  Role of inhibitors related to cholesterol metabolism in cancerHMGCRSOAT1LDLRPCSK9APOE
Genes (7): LSS, HMGCR, SQLE, SOAT1, PCSK9, FDFT1, PMVK
